Paper: PMC9145151
Gene lists read by software from the paper's tables and supplementary files (Rummagene). Names were converted to human gene symbols, whatever the organism studied; row order is not kept.

Column: 12974_2022_Article_2489.nxml--Genes
Caption: followed by 60 °C for 30 s. The primer sequences are listed in Table **1**  Primer sequences, related to Fig. 6TNF-αIL-1βCD68iNOSIL-6CD11bCD206IL-4Arg1IL-10GAPDH
Genes (6): CD68 GAPDH IL10 IL4 MRC1 IL6
